Gene lists read by software from the paper's tables and supplementary files (Rummagene). Names were converted to human gene symbols, whatever the organism studied; row order is not kept.

Genes (22): TM7SF2, CFTR, ATP2B2, GADD45A, CYP51A1, EBP, DUSP8, APOA1, LSS, SC5D, SRF, PFKFB1, LEPR, FOS, GK, JUN, PLD1, PLTP, MAP2K6, HSPA1B, MSMO1, HSD17B7
Column: dmso-13-4281.nxml--Pathway
Caption: eight genes were repressed. Furthermore, there were eight genes downregulated in the MAPK-signaling pathway (**Table 3**)  Cluster analysis of differentially expressed genes in Ast-treated DM rats compared to Met-treated groupsAst vs MetPPAR signalingGKPLTPAPOA1cAMP signalingPLD1ATP2B2AMPK signalingPFKFB1LEPRCFTRSteroid biosynthesisMSMO1CYP51HSD17B7LSSTM7SF2EBPSC5DMAPK signalingFOSHSPA1BJUNGADD45AMAP2K6SRFDUSP8

Paper: PMC7667204
